Paper: PMC12137898
Gene lists read by software from the paper's tables and supplementary files (Rummagene). Names were converted to human gene symbols, whatever the organism studied; row order is not kept.

Column: dsaf008.nxml-Table_1-Genes
Genes (15): ANXA13, C4BPA, CYP24A1, EFNB1, FAM3B, FBN2, HOXD13, IL22RA1, LIFR, MTCL2, NOX3, ROBO2, SATB1, SLIT1, TRIM66

Column: dsaf008_suppl_supplementary_table_s3.docx-0-Genes
Genes (29): APEX2, C4BPA, CALML5, CD86, DNAJB13, EFNB1, FBN2, FGFBP3, GPR173, HILPDA, IL22RA1, IRAK3, LIFR, MTCL2, MTMR8, NOX3, OTOG, P2RY2, PLXNA4, ROBO2, RPL38, RPS29, SCUBE3, SH3RF2, SPINK14, TEP1, TRIM66, VCAN, XKR8

Column: dsaf008_suppl_supplementary_table_s4.docx-0-Genes
Genes (28): AADAC, ANGPTL5, ANXA13, BFSP1, CPA5, CRABP2, CYP24A1, DHDH, DNAJB13, FAM177B, FAM3B, FFAR4, GPLD1, HMGCLL1, HOXD13, MGAM, NOX3, PLCXD3, RASD1, RPL38, RPS29, SATB1, SLC26A3, SLIT1, STXBP5L, TCEA3, TUBA8, ZFY

Column: dsaf008_suppl_supplementary_table_s5.docx-0-Genes
Genes (7): ADAM9, ARRDC3, FADS1, PLAGL1, SKP2, SLC13A4, TGFBR2

Column: dsaf008_suppl_supplementary_table_s6.docx-0-Genes
Genes (19): A2M, ACKR2, ATP8B3, CALCRL, DDX46, DNAJC14, FOLR1, FXR1, IDH2, IL33, MECP2, NCOA4, NF2, NRK, OLFM2, P4HA2, SETD7, TBC1D1, WWC3

Column: dsaf008_suppl_supplementary_table_s7.docx-0-Genes
Genes (32): ADAM12, ASAH1, ATP1A1, B4GALT3, BHLHE40, BNIP3L, CCNG2, COL1A1, CPD, CPT1A, DAB2, DAPK3, ESRP1, GOT2, GPC3, HIF1A, HMGCR, HMGCS1, HPGD, HSPA5, HSPA8, MEF2A, MYC, PDPN, PLAGL1, PRLR, PTBP3, PTGS2, RHOA, SPARCL1, SS18, TJP1
